Paper: PMC3983204
Gene lists read by software from the paper's tables and supplementary files (Rummagene). Names were converted to human gene symbols, whatever the organism studied; row order is not kept.

Column: pone.0094507.s002.xls-TableS1_txt-Predicted_interactor
Caption: no nsSNP is predicted to disrupt its interactions (i.e., CASK does not appear in **Table S2**)  List of C-terminal sequences with nsSNPs modifying one single amino acid and predicted to disrupt or create PDZ binding motifs. (XLS)  Click here for additional data file
Genes (30): ABCC4 ADRA1D AGAP3 AHDC1 ANO9 ARHGEF16 C11orf52 C3orf70 CYSLTR2 DOCK2 GPR3 HINFP KCTD3 KHDC3L KLHL17 MAS1 NECTIN3 OR52E2 PIWIL3 PKP4 PRKG1 PRR5 RASSF6 RSBN1 SEC22B SLC22A9 SLC6A12 TACSTD2 TMEM215 ZMYM5

Column: pone.0094507.s001.xls-validation_filter_txt-Ligand
Caption: estimates, we retrieved PDZ-mediated direct physical interactions from the manually curated PDZbase database (see **Table S1**)  List of PDZ mediated interactions in PDZbase database involving domains considered in this work. The PWM scores have been computed as described in Materials and Methods.(XLS)  Click here for additional data file
Genes (29): ARHGAP29 ARVCF ATP2B2 ATP2B4 CLCN3 CTNND2 EPHA7 EPHB2 EPHB3 EPHB6 FAS GDA GRID2 GRIN2A HTR2C MAPK12 NECTIN1 NECTIN2 NECTIN3 PBK PKP4 PLCB3 PLEKHA1 SCN4A SCN5A SLC6A12 SRY TJP3 TRIP6
